Paper: PMC9618568 (part 36 of 47)
Source: Rummagene, which extracts columns of genes from supplementary tables. Genes are given as human symbols even where the study used another organism, and not in the table's order.

Column: 41467_2022_34255_MOESM4_ESM.xlsx-PT1-Unnamed_0
Caption: datasets were integrated in Seurat, and batch correction was performed with the R package Harmony**1**  Supplementary Data 1
Genes (2207): ATP2B4, RIOK3, VPS36, GTF2E2, CPEB4, AK3, VPS37B, RAPGEF6, SCD5, MEI4, SCLY, FASTKD1, SPATA13, CTTNBP2, RNF150, ENPEP, CMIP, PARD3B, NCS1, SLC12A6, TMEM161B, MSH2, FUBP1, HNRNPA3, ZBTB16, VSTM4, SH3RF1, CDYL, ZFHX3, CTNNAL1, THADA, CERK, CDH9, MEF2A, CAAP1, TRIP11, STXBP3, CHPT1, SLC16A4, FAAH2, SLC22A12, FMR1, SLC17A5, YWHAZ, SPPL2B, LAMB1, ENSA, FRAS1, ERRFI1, GRIA3, CGNL1, PDE1A, NIPSNAP2, TAF15, NPIPB5, PUM1, HPRT1, SLC39A11, STX18, FBXL5, SKAP1, TPCN2, MME, LARP1B, KMO, CSGALNACT1, MITF, FLNB, RAD50, AGPAT4, NT5C2, CAPN12, YWHAQ, VPS41, ENOX1, HOXB3, NOX4, TNS1, IFT80, ENPP3, GTF2IRD1, DGKG, MIOX, LONRF1, NLK, PXDNL, MAP4K3, ZBTB20, BMPR1B, LYST, ABCB7, HERC1, DTNB, CIT, WDR6, CUBN, GLCCI1, PTPRK, ENOSF1, AP2A2, RAB3GAP2, SYNDIG1, SLC2A11, EGF, ACSL4, CDK13, COL4A4, PDZK1, MCF2L, NRIP1, ZNF532, BNIP3L, AKAP11, MECOM, RABGEF1, METTL25, GTF2F2, TRPM6, HDGFL3, PARM1, PPP2R2D, RBFOX2, SNTB1, STK32B, F13A1, SLC35D2, CCDC148, UBR1, PPP3CA, SCN8A, CYS1, BAZ1B, TFAP2B, UPF2, CDH6, SCYL2, MGAM, ANO6, CACNB2, HOXD3, ITGAV, JMJD1C, NAPB, TSPAN12, PTBP3, ACBD4, MT1G, PRKCH, COG5, CDK10, CDHR5, MYO19, PRKCI, ABHD17C, EIF1AX, INPP4A, ZBTB38, DIO1, TPCN1, SHANK2, AGFG1, OPTN, RTN3, ASAP2, SEMA6C, MAN1C1, HK1, NFIA, CACHD1, PTPN21, BRINP3, NNT, FN3K, A1CF, STXBP5, NUP54, OXR1, EXOC6, MYO9A, DNAH6, IGF1R, RASAL2, TSC22D1, CAMK2N1, FMO1, FGFR2, DHTKD1, RCAN2, PTH2R, SEMA6D, LCLAT1, TMEM165, DOCK8, CES3, KIF12, DMXL1, CNOT6L, FNIP1, GLCE, NR3C2, SMURF2, KAT2B, DHRSX, MBTD1, USP40, MAP3K1, DAB2, CASZ1, TIPARP, CYP4A11, TBC1D10A, STX16, SPTLC3, MIA3, PRKG1, MYOF, USP31, SYNE1, FBXL2, MSI2, CREB3L2, ALDH4A1, TIAM2, USO1, MICU3, DTWD1, CLINT1, RERE, OTULIN, ATXN3, AFMID, RAPH1, C2CD5, PRSS23, WDFY3, ATP6V0A1, FBXO21, GNG12, STK39, TBC1D9, SH3D19, PRKCE, MFF, STAT3, ADD1, EHBP1, USP25, ETNK1, SLC34A1, MSR1, ERBB3, CMBL, STK38, RASSF4, EEA1, CDK14, HPD, NAV2, DAPK1, TFRC, VAV3, ENTPD5, GIPC2, EPHA7, ARFGAP3, XKR6, FMO4, TFB1M, CRY1, CAPN3, CAMKMT, STX3, NPLOC4, C12orf75, TSTD3P, TMEM106A, GRB14, ATP11A, ROCK2, TBC1D22A, ZMYM2, SLC16A10, OSBPL10, WDR59, GLG1, ANAPC16, ABCA5, PLS3, ADAM22, ICA1, LHX1, RALGAPA1, SOX5, GABPB2, CLSTN2, UBE2D3, LDAH, ZNF69, DCDC2, EMX2, SLC17A1, FAM20C, PHF21A, ORC3, CPM, GALNT2, ADGRV1, SLC7A6, YTHDC1, SNX29, EEF1AKMT2, MYO1D, COTL1, NOS1AP, WDR41, NTRK2, PIK3R1, ESRRA, HNRNPA2B1, USP12, GOSR2, PITPNM2, NR1H4, LITAF, KDM4B, COL19A1, SPEN, RNF213, TEAD1, MACROD1, MINDY2, KCNJ15, DERA, DUSP1, OR2T11, XPC, SLC25A33, RNF19A, CYB5B, IGFBP7, WRN, PRPF38B, SUGCT, HS6ST2, NOS1, ARHGAP18, RSPH3, SAT2, SAMD5, KCNAB2, GPRIN3, VTI1A, KCNJ1, IQCK, FTCD, UBE2E2, ANKS1B, GGNBP2, SREBF2, DAAM1, TNFRSF21, GSTO2, TENT2, SHMT1, HOGA1, RUFY3, HHAT, GNAI1, SLC22A2, EFCAB13, RANBP3L, ARRDC3, PPM1L, ZC3H7A, SLC66A2, PIP5K1B, RHOBTB1, MDFIC, VEZT, COMMD10, LIMS1, PDE7A, ULK3, MAGI2, EEFSEC, ARID4A, FUT6, SLC2A9, SYTL2, ZMIZ1, RHEX, GOLM1, SMARCA2, SEC14L1, BRD2, PUM2, DNASE1, AK4, SH3YL1, POU5F1, UBE2E3, BMERB1, HIP1, MAP3K13, ENPP1, FRMD4B, RAB20, DCAF6, TENM4, ERMP1, ZCCHC7, ABCC2, CSDC2, TBC1D1, ELP2, PITPNB, PABPN1, ASCC3, NABP1, MPPED2, SRRM2, SPEF2, KLHL20, SLC19A2, PLEKHA5, PTK2, EVI5, CYP4F3, TVP23C, MALT1, HSD17B4, SLC5A2, RASA2, SLC5A11, SPATA6, DICER1, CA10, GOT1, FXYD2, P3H2, MPHOSPH8, MRPL1, CUL1, ANO10, NFIC, TBC1D32, ZNF718, SLC25A16, PREPL, PDE7B, ERI3, PTPN13, VOPP1, SPAG16, PSMA1, DCLK2, USP8, GLIS3, PHKA2, IP6K2, GOLGA4, GNAS, CGGBP1, SMTNL2, E2F3, EZR, PCSK7, CYP4V2, ARHGEF10L, TPRG1, MTHFR, TBL1X, MST1, FZD6, DMGDH, TRIM24, ABLIM3, SH3GL1, SEC31A, MYO5C, B3GLCT, SGK3, SCMH1, SYN2, NTN4, SLC6A13, HEATR5A, ANKZF1, HSPA12A, SIPA1L3, STPG2, ABCC4, SAMD12, BCOR, RIC1, ATP2C1, BHMT2, ALPK2, CCDC50, ANKS1A, ADCY9, PPP2R2B, TRABD2B, AKAP13, ZNF431, DISP1, VRK2, CLCN7, NINL, SGSM1, RPS4Y1, VPS45, CCNL1, EIF4G3, EIF4G1, UBR3, SIGIRR, CHL1, GPC5, GAK, ALDH7A1, APBB2, SDC1, C1GALT1, ACSS2, RAPGEF3, UQCC1, SLC2A13, TANC1, BTBD9, MAP4K5, APOE, PRUNE2, PAX2, DOCK3, NDFIP2, FGF13, ACOT11, CMSS1, EYA2, ALCAM, SPSB1, LRIG2, ATP6V1A, TAOK3, TNRC6C, PIAS1, MIB1, EFR3A, ASS1, TMEM65, GNA12, CHD6, FNBP1L, CDR2, INPP4B, UGT8, TRIM13, NEO1, MTFR1, PLCG2, AIF1L, DSTN, RELCH, MSH3, BTD, SACK1B, HECTD2, CLEC16A, TTLL5, CFAP46, CNTNAP3B, PALLD, KHDRBS3, NFKB1, PCDH15, ATF7IP2, STXBP4, FOXP1, TFPI, TGOLN2, ATG10, SEC24B, PCK2, CACUL1, MGMT, SNTG1, RBFOX1, PDHX, PELI2, R3HDM1, TOX, HDHD3, PLOD2, FOXP2, CYFIP2, ZNF91, GAB2, NDFIP1, SLC13A1, ATP1B1, MAP4, AGBL4, MDN1, PCF11, FTH1, ADK, LETMD1, LRRC28, LRP6, ACO1, DYNC1H1, ACOX1, ACVR1, UGT2B7, PPARG, KLF13, SKIL, SLC1A1, TFCP2, MTARC2, MED13L, YTHDF3, MAOA, SCNN1A, NQO2, SLC49A4, MRPS5, HOMER1, RGS12, TRPC1, PKP4, EBNA1BP2, MTF2, KCNK5, MTDH, ATP11C, LAMP1, LNPEP, GAPVD1, FGGY, STRN, TP53I13, DIXDC1, PRLR, COL27A1, ATAD2B, TRPS1, UMAD1, HAGH, MYEF2, CHSY1, RTTN, CFDP1, ATP6V0A4, ASPSCR1, ARB2A, SNX8, IGF2BP2, PKHD1, SLC27A2, NSD3, SPIDR, RAB11FIP3, NRCAM, MIER1, MYSM1, POLD3, KCNQ1, INSR, DHRS3, LASP1, NIPBL, PON2, CFAP70, CYP7B1, CPEB2, CCNH, GLYATL1, ACADM, STOX2, COL4A1, IARS1, EVC, UBE2B, FRY, CALD1, RAB11A, COL18A1, THSD7A, USP2, CRIM1, HSP90AA1, RHBDD1, UBL3, SPPL2A, PSAT1, MAPKAP1, SRSF11, PDE9A, UQCRC2, LARP4, SUPT5H, LRRFIP1, NET1, TBC1D4, CLMN, NAIP, ARHGAP35, C2CD3, ZNF586, PHACTR1, MPP7, MTX2, GLDC, PISD, HSD11B2, CUL3, RALGPS2, FKBP5, REEP3, SLC7A8, RARB, USP53, ELL2, OSBPL6, PPARGC1B, ADAM10, NPR3, STX17, MAP3K4, EIF5, ZDHHC14, GPR137B, SPRED1, SNX9, PRR5, TINAG, CTSB, SIM1, SNX24, SLC36A4, AKAP6, SSBP3, UTRN, ABCC5, RHPN2, RHOBTB3, PLEKHA6, SPTAN1, BDH2, MT-CO1, SLC6A16, PTPN14, PKP2, UBE2K, FER1L6, BLNK, GPHN, ATP6V0E1, DIAPH2, MAGI1, DROSHA, SLC25A13, LPIN2, TMEM168, MAPT, CCDC178, NCOR2, CCDC144A, LRRC75B, MBD4, XYLB, MAN1A1, SRGAP3, EEIG1, SFXN5, KDM5B, LRBA, PLCB4, DNM1, PLA2R1, PPP6R3, HLCS, SFXN1, RASSF8, CEP43, SNTB2, HSD17B14, MYRFL, ZNF544, ARHGAP32, MKLN1, ANKRD11, ST7, TRPM3, COL8A1, PPM1K, SOX6, MGLL, HP1BP3, STX7, CKB, PARP4, RSU1, SERPINF2, GPX3, GLIS1, SLC38A10, DEPTOR, MAP2K6, ANKRD17, ALDH6A1, RBBP6, IP6K1, EXPH5, FAM135A, TTC38, MTCH2, KLHL5, ZSWIM6, ARHGEF38, KIAA1328, PPCDC, GPHRB, MRTFB, TOB2, GOLGB1, NMT1, HGD, SETD2, SLC13A3, MAPK14, MTAP, ABTB2, PGPEP1, RNF115, PCLO, SFXN2, KDM7A, SELENOO, ADAMTS16, SLC8A1, PPARA, TMCC1, NEDD4, CTBP2, HADHB, AOX1, KSR2, TMX2, SLC28A1, NAPSA, HMG20A, GULP1, STIM2, RNGTT, SCP2, TENM1, TXNIP, FCHSD2, RBMX, CEP85L, COL4A5, CTIF, INPPL1, SPATS2, NFIB, TMEM259, KIFC3, ERCC5, SORD, ALDH1L1, SLC22A11, TMPRSS2, LRMDA, THOC2, DENND5A, HIVEP1, SLC38A11, CA12, TLE1, LIPA, ATP8A1, HMCN1, PBX3, MYO3B, FAM13B, SNX25, SNED1, NAALADL2, AGPAT5, OAF, EPS8L2, SLC3A2, SLC2A4RG, SMIM8, TCP11L1, VGLL4, UST, ITGA3, MAGED1, MROH1, COL4A3, TARBP1, RBMS1, LAMC1, ESRRB, EPS15L1, NFE2L2, ZNF385B, PRKD1, SBF2, ATXN1, MGST1, CEP192, KIAA1191, SLC22A5, ITGA2, FHIT, PPM1B, GPCPD1, TMEM192, ZDHHC2, CPEB3, GK, IGF2R, ZNF704, FGF9, DNM3, TIMP3, SETX, NCKAP1, SPRED2, PAPPA, TNRC6B, SLIT3, BICD1, DIP2A, PRKAA2, RIN2, ASPA, TBC1D24, TRIM2, TTC21B, MAPK4, ABI3BP, DOK6, ZNF493, CLCN3, PTPN4, MBOAT2, DNAAF9, GP2, ARHGEF18, FLVCR2, MAF, ANKRD10, NDUFS4, MTR, RRBP1, MARK3, CDK6, ERICH1, NPTN, BACH2, KLKB1, MTHFD2L, ATXN7L1, GTF3C1, NEDD4L, STK25, YBX3, ATG4B, ZMYND8, ITPR1, JAZF1, CALM2, GRIP1, IPCEF1, SHROOM3, DSP, ATAD1, SEPTIN7, SNX2, SUPT3H, ATP10D, SLC22A8, PARP8, NBAS, LRIG3, ARMCX4, RALYL, ITGB8, OCLN, KCTD8, INTS6, MRPS6, HSP90B1, NLGN1, CDS1, SENP6, HNF4A, ST6GAL1, CFI, CD226, MAP3K15, NIT2, RFFL, SLC22A23, GPD2, DEFB1, TM9SF2, RAP1GAP2, PICALM, FBXO31, ANKRD6, NAA35, LIN52, CMTM4, CWC27, FANCL, NHEJ1, ACADVL, PAWR, AHCYL1, FBXW11, PPP2R5A, APP, PTPN3, P4HA2, KCNJ16, BBOX1, XPNPEP2, SLMAP, SCML1, PRDM16, PXK, ACAD11, SEPTIN9, SHPK, YAP1, ST18, PLG, NFE2L1, PFKL, BCAR3, LRRC37A3, TMEM176B, ANKRD13A, XPO4, SLC26A6, NUP88, ATG7, PALM2AKAP2, ARHGEF17, RNF152, MIPEP, IMMT, NSMF, TNRC6A, CFLAR, ARID2, PBLD, CROCC, AGPAT3, SLC25A10, PDE8B, PRKCQ, DNAJC1, AP2B1, DDX6, CDC14A, PC, SVIL, RFX3, LINGO2, NHS, SCIN, TRPV4, USP24, NPAS2, EXT1, GLRX, SPTLC2, TCAIM, SGMS1, AKAP7, TMEM117, PPP1R21, GRTP1, LGMN, ATP6V0C, GLYAT, ARHGAP6, CCNL2, CYRIB, NPAS3, ANKRD44, ZNF254, RGN, NUP214, SLC43A2, ZNF521, PAH, KANTR, CNTN4, SLC36A2, STRBP, TFDP2, RNF212B, EPB41L4A, CPXM2, PCDH9, PDE5A, TPP2, PEX3, ATP8B1, MCRIP2, CALB1, SPAG9, BRAF, B4GALNT3, CLCN5, TNPO1, MTERF1, CNDP2, MAST2, NELL1, ZMIZ2, LPIN3, ACSF2, PPA2, AKR1A1, CLPTM1L, CNTN3, DPF3, CLDN10, SORL1, PCMTD1, TPM1, VAPA, ALDH1A2, ATP6V1E1, LRRK2, RAP2C, ACMSD, SORCS1, PMF1, OTOGL, EVA1A, PHC3, SCN2A, FRMD3, AKIRIN1, HDAC9, THSD4, ST3GAL1, PECR, BKGD, SAMD4B, GALNT10, BIRC2, TMEM51, PHF3, EPB41L1, TTC28, PRKAG2, PPP1R10, MAL2, TM7SF3, CFAP221, CHDH, ATP6V1B2, BABAM2, TCEA1, NCOA7, USH1C, CTDSPL, VCL, GRB10, MTSS1, SEC22A, ME3, RIDA, FOXN3, PTEN, TANC2, CBLB, CEP70, AGMAT, MAML2, WIPF1, OGT, SCFD1, GCFC2, SLC39A5, ASAH1, PPA1, ANK3, WDR48, GNGT1, COG7, RBBP8, UPB1, SETDB2, CCND3, RMND1, RNF145, UHRF2, SRPK2, PPP2R1B, SLC16A9, WLS, LRP5, SRSF5, TSPAN9, ABCA10, WDR26, CREM, PPP4R1, TPD52, ZFAT, ST3GAL6, IDH1, TMEM116, PLEKHA7, CADPS2, HGSNAT, GFOD2, AIG1, GPR155, ASB3, RFX7, PIGU, CECR2, RERG, WWOX, AK9, ULK4, PKM, PHACTR2, MLLT6, TUBGCP2, SLC12A3, FIGN, SEMA3C, TTC14, DIPK1A, SLC5A12, RBM33, ALDH8A1, URI1, NUDT4, SCN7A, DDX56, RBMS3, CHURC1, EPSTI1, RPS6KA6, ATP1A1, NRP1, FAM184A, ELOVL7, AGO4, SIM2, ASTN2, MERTK, PCMTD2, DGKB, ESYT2, CBFB, NHERF4, RIMBP2, SLC35D1, PCSK5, LUC7L2, CEMIP2, EGLN1, RETREG1, PLXNB2, PCTP, SLC35F5, HPN, CYTH3, TOM1L2, PPP1R16B, CCNI, RIPOR1, MVP, SLC6A12, RNF43, HNMT, ACSM2A, CCDC146, ARHGAP10, GSN, MYO7B, CLCNKB, ASL, SLC38A1, COPA, TMEM37, SELENOI, KNG1, ANKRD36C, LRCH3, TMEM38B, ZNF98, BOD1L1, UVRAG, KIAA0825, NMD3, GSPT1, KITLG, BAIAP2, FOCAD, NCOA1, HNF1B, ASH1L, SPATS2L, IQGAP2, SLC25A12, ACADL, CLDN16, KIF13A, BCL7C, TOX3, EXOC6B, CDKAL1, METTL6, CAPN15, ESRRG, CYP3A5, C10orf67, LARP1, SLC5A3, ZDHHC21, FGD6, CHRM3, GPI, SLC22A15, PTPRJ, ESRP1, UMOD, ABAT, DACH1, SULF2, DOCK9, IL1RAPL2, MALRD1, RNF10, LEMD3, ATP5F1C, AFM, IGSF11, CDIN1, CELSR1, EPB41L3, MAP3K3, SH3BP4, HIF1A, MFHAS1, SINHCAF, ARNT2, RXRA, NFATC3, RALBP1, TRPM7, BBS9, RPAP2, SMG1, STX8, NEGR1, KLHL24, TTYH3, FGF14, IFRD1, KCNIP4, TGFBR1, LRCH1, CPSF6, NFYC, RALGAPB, WDPCP, SLC47A1, PSME4, PCM1, TGFBR2, PLCB1, PWWP2A, NRG3, TAF1D, CCSER1, ENPP6, BAG3, CALCR, MAST4, MRPL33, PPFIBP2, PAPSS1, ERBB4, ATP6V0D2, LAMA5, KLF12, WSB1, IVNS1ABP, SRPK1, NHSL1, RGL3, SNX30, CAMK2G, CPD, DENND5B, KIAA1217, GNPTAB, CEP112, AASS, TAFA1, SRGAP1, RAP1A, RYBP, SLC10A7, CYB5A, PCNX1, GNG7, ACLY, UBE3C, CACNA2D1, NDRG1, XPR1, RAF1, GOLGA8A, CISD1, MARCHF5, ABCC6, INVS, GATA3, CRTC1, CLASP2, SYTL4, PIK3C2A, HMGN3, HECTD1, SMARCAD1, SLC35B4, USP34, KANSL1, ATF7IP, CWF19L2, CD9, ARMH4, BTBD3, RALGPS1, SLC47A2, GNAQ, ARGLU1, TERF2IP, RGS6, ESPN, MAOB, ADAMTS9, ELF2, BMPR1A, LAMA1, PAPOLA, DLGAP2, ZC3H12C, RNF24, CCDC91, SLC7A9, SLC17A3, GABRB3, ABHD6, TPST1, PLSCR1, RREB1, ECHDC2, VPS13D, CABLES1, ITPKB, CCNC, SGCE, MFSD12, AUTS2, BIN1, KDM6A, SEC63, UNC13B, TRIP4, PER1, SLC39A14, MLXIPL, CEP164, SGPP2, WASHC1, SGMS2, PEX13, ARID5B, SETD3, MRTFA, WNK1, SLC2A2, ZNF804B, ZHX3, ITGB5, KLHL3, MIPOL1, PNPLA3, INPP5F, COL28A1, CSPP1, WNK4, MAML3, AKT3, BMP2K, SLIT2, CRPPA, CEP135, PLEKHA1, GATM, U2SURP, SMCHD1, DPY19L2, MCC, PGCKA1, ZNF680, CPNE8, KLHL2, SS18, VMP1, TRMT9B, SON, CLIC4, UBE2E1, MED27, PRKCZ, ZEB2, ATG5, PTPRA, MCU, CMYA5, ATP8B4, DOCK4, CTSH, FREM1, TP53BP1, SMURF1, TTC39B, PDE3B, LGR4, CPVL, SENP7, L2HGDH, CSNK1A1, OTUD7A, ADAM17, SUSD1, EPAS1, ACSS3, MFN1, SPG7, HIPK3, SMARCC1, ACSS1, LLGL2, FREM2, FSTL4, SH3BP5, FOSL2, RABGAP1L, RARS2, MIDN, SFRP1, BAIAP2L1, GHR, ANKRD26, RP1, MBNL1, COBLL1, MTMR10, DAB1, CHD9, SLC22A6, SDK1, ACVR2A, DDX17, CACNB4, G6PC1, CTSA, NCOA2, MSRA, GPT2, ATP6V1H, ABCB1, ARHGAP24, DPYS, POR, DCP2, ZMYM4, BAIAP2L2, SOBP, HECW1, RHEB, TBX2, SLC60A1, TBC1D19, NRK, SLC30A7, EDA, SHROOM4, RGL1, SLC4A4, KAZN, TUBGCP3, SLC12A1, AMN, CCNB1IP1, PDCD4, SZT2, PIAS2, PRICKLE2, ADRA1B, SMS, RNPC3, LIMCH1, DOT1L, LNX1, ETNK2, PTH1R, PLA2G15, MYH9, LPP, PDE10A, SH3GL2, BHLHE40, QKI, UNC5C, SORT1, USP3, AMY2B, SLC25A44, RRAS2, ALDOB, ALPK3, UBE2H, WDFY2, TRAPPC6B, MAPKBP1, MTCH1, EIF3H, ADAMTS17, MAN2A1, GUCY1A1, TTC19, MACC1, HIBCH, ALDH1A1, SLC34A3, FBXW7, PAX8, MYO10, MYH10, GRHL2, IDH2, ACAP2, SLC12A2, TTC7A, SULT1C2, RBMS2, MTHFS, ZNF420, FXR1, PRKACB, ZNF208, SLC12A7, RTKN, WBP1L, MPRIP, NCKAP5, CDH2, OSBPL3, ZFP36L1, ABI1, NECTIN3, HIVEP2, SMAD2, PPP1R16A, MAL, PARP10, STON2, BCAR1, CRYL1, HPCAL1, GRAMD1B, ACSL1, MAST3, UBR2, PRKX, ARID1B, MOB1B, TOP6BL, FHIP1A, HSDL2, GALNT14, SNX10, BRD9, KIF21A, ATF4, FBP1, MEGF9, LHPP, FARS2, TASOR, BHMT, ARHGAP12, GALM, SEMA3B, TBC1D8B, SNRNP70, ANPEP, CCDC171, PTBP2, SH3BP2, SLC4A7, SRSF10, TLK1, PLPP3, ETFDH, GAB1, PHYHIPL, ABR, KIDINS220, BCL2L13, PRODH2, SLC6A19, PPARGC1A, CCDC30, RIMS2, CACNA1E, CCDC88C, ZNF385D, DMD, LRP2, MARK1, SEMA5A, FAM171A1, SLC15A2, FAM110B, SLC16A12, HEXD, HIBADH, DYNC2I1, SIPA1L1, ZFYVE16, TDRD3, PPIG, ACE, BNC2, CUX1, TNKS, GPT, KLHL13, EEF1G, SLC16A7, CCDC92, ACACA, CRYBG3, NSD2, ARHGEF28, RUNDC3B, FBXL4, HDAC4, WWC2, SORBS1, ESR1, PLEKHH2, SCAI, TAF4, ZNF75D, WIPI1, TRMT11, ZNF10, PIK3C2G, KIAA1671, GANC, GPD1, IQGAP1, AGBL3, SMG6, COX10, RTN4, ID2, DCUN1D1, URGCP, PFKP, TRPV1, RAVER2, CAB39, BDH1, PDZD2, DLG2, WDR13, THNSL2, C19orf12, RASGRF2, SMIM35, ASAP1, STAG1, TUSC3, SPIRE1, CLCNKA, TMEM63A, CDRT4, DSCAML1, ZNF138, TFEC, RRAGD, VDR, HADH, D2HGDH, IL6R, CARNMT1, SLAIN2, SFXN4, AKAP10, FEZ2, HSPD1, CRADD, NGEF, KIFC2, P4HA1, SOS2, PATJ, SF1, SCN9A, ASXL1, LPIN1, POU3F3, KIAA1549, BEND7, SEPTIN6, WAC, NPEPPS, NUP160, FBXO17, FTL, RBP5, SAFB2, WWP1, PFKFB2, ZNF697, GRAMD1C, RASA1, CLASP1, RSAD1, RAI14, FER, TANGO6, POGZ, EEF1A1, ECHS1, COL6A1, ANKRD12, DENND1B, STAM2, CBFA2T2, UPRT, ANXA11, SUSD4, BACE2, RPL35, MEF2C, LIFR, MYO5A, DMXL2, CARMIL1, TACC2, SLC7A7, SPAG17, PTPRD, UBR4, SMAD4, TSC22D2, LMO7, SHISA9, BRWD1, ARHGEF3, MTG1, ABHD17B, FBXL17, GK5, TMEM14B, MNAT1, MYO1E, AMFR, ADGRL2, ACSL3, GOLM2, PLA2G12A, MYO15B, PHF21B, DNM1L, L3MBTL4, AMMECR1, SPNS2, MTURN, CHCHD3, ABTB3, NCOA3, CFAP299, SYNE2, MICAL3, MSANTD2, PEPD, PLXDC2, SH3BGRL, ALDH3A2, GPC6, FIP1L1, DNM2, ATF2, QRSL1, ALDH2, SERTAD2, OPA1, PPP6R2, KANK1, ZNF559, EGFR, DIP2C, KLF6, SH3TC1, ASXL3, DYNC2LI1, ADIPOR2, RB1CC1, FAR1, FHIP1B, ZNF37A, OLA1, KLHL29, KANSL1L, ZRANB2, SLC25A48, IMMP2L, CDC73, GADD45A, MLLT3, GON4L, EFNA5, TRA2A, ZNF141, ACTR3, ZNF652, PHTF2, GBE1, CDC27, SMC6, KCNC3, ARHGAP8, KAT6B, FANCC, PDZD8, MACROD2, TNIK, NFAT5, PARVA, MAN2C1, REPS2, AP3D1, ATP1B3, GSE1, TPST2, HDAC6, GAD1, TMEM72, EIF4EBP2, EPHX2, UBN1, THRB, USF3, ARL15, TMEM52B, XPA, NPNT, SLCO3A1, FAT1, FAM169A, GPR39, ARHGAP42, AGMO, DENND2B, CAPN2, SLC20A1, STK33, OSBPL1A, RBPMS, SLC60A2, COBL, RANBP17, DPEP1, PILRB, MOB3B, TLN2, PCK1, MGAT5, ITSN1, TPD52L1, RBM25, CMC1, UBE3D, KMT2B, SLC25A42, IFT88, SMC5, FGFR3, VPS13A, TENM2, RPRD1A, MYOM3, PCCA, GCGR, SLC5A10, MROH7, ROR1, XRCC4, ANK2, PTGER3, PLIN5, FAM151A, ODF2L, EHHADH, PDS5B, PLPP1, GPR135, EAF2, EYA3, RSRP1, DENND2A, DENND6A, HNF4G, PTPRM, MYO1B, SPP1, KIZ, FHOD3, EPN2, MID1, OXCT1, MIA2, BTRC, RIMKLB, PROS1, LONRF3, OPHN1, CERS4, PDE4D, KHDRBS2, MICU1, FMN1, PLCL1, TFEB, ANKHD1, LMBRD1, SPIN1, DHX15, SORBS2, OSBP2, KCNH6, BCKDHB, TJP1, NAP1L1, TRHDE, ACY1, PACRG, PRP4K, TMEM164, PLPPR1, WDR72, ZYG11A, FAM177A1, RDX, HMBOX1, ACAA1, AGL, IYD, EPS15, ARFGEF2, SGIP1, HAO2, ACSM2B, SCRN2, PUM3, RAD51B, RPL13, GCNT2, FGD5, CNNM2, PAPLN, ACP3, KYNU, MAT2A, DOCK1, SUCLG1, ZKSCAN1, NAMPT, RCOR1, MPC1, TNS3, MRPS9, EFHD1, SNRK, SIK3, TFCP2L1, SLC20A2, SFMBT2, TNFRSF14, MUC1, TOP2B, LRRC8D, RYK, CTNND1, UGT2A3, ATRN, PHLDB2, SNX5, OSBPL8, PTGR1, ZFC3H1, ZDHHC17, PDGFC, CD46, HNRNPD, TMEM213, ARSB, CLUH, GPATCH8, SLC22A7, NEBL, FAAH, SSBP2, SLCO4C1, DENND1A, PAK4, LIMA1, PPFIA2, ZSWIM8, ZNF462, CADM1, GPAT4, BAZ2B, TBC1D8, PCNX2, ATP9B, FABP1, SFMBT1, FNDC3B, HNF1A, PDK2, TMTC2, CACNA2D3, LRP1B, KCTD1, KHK, AFF1, PEMT, CALM1, KANSL3, STARD13, CDH1, CNTLN, UTP4, RUNX1, TMEM123, CERT1, CDHR3, CASK, PEBP1, CACNA1D, PDZK1IP1, PSPC1, ARIH1, ABCA1, NPL, NBEA, SELENBP1, PPP1CB, MYCBP2, ANKRD28, UXS1, COX20, MTOR, DLG5, GMDS, CASR, CEP57L1, ENPP2, CPLANE1, SCAF8, AGXT2, GDA, XRCC5, TGFBR3, JAK1, ESF1, DYRK1A

Column: 41467_2022_34255_MOESM4_ESM.xlsx-PT2-Unnamed_0
Caption: datasets were integrated in Seurat, and batch correction was performed with the R package Harmony**1**  Supplementary Data 1
Genes (1023): USH1C, ARID4A, PARP14, RHOBTB1, BLNK, FBXL7, ENPEP, APBB1IP, ARNT2, PKHD1, DIAPH2, ABCB1, SEMA4D, FTH1, KANK1, PARP8, NCEH1, GPRIN3, ANK3, CFDP1, MICU3, KIF21A, CSNK1G1, ASPA, ANPEP, SSH2, PDE4D, CREB3L2, ATP1B1, LGR4, PRKCE, IDH2, COL28A1, CA12, DNASE1, MAT2A, PISD, CACNA2D3, RANBP17, TACC1, COL4A4, ZMIZ2, PLCH1, ITPR2, CHSY1, KIAA1549, DOCK4, FBXL4, ATP6V0C, TTC38, TBC1D9, SLC16A7, SREBF2, DICER1, EYA2, TTYH3, FNIP1, EFHD1, ZHX2, GLIS1, IL1RAPL2, RARB, ARHGAP26, MITF, DCLK2, C1GALT1, ACSS1, ABLIM3, ZBTB20, CACNB4, NFKBIA, MGAT5, INVS, ENTREP2, RASSF4, PPARGC1A, ZNF532, ADGRV1, ANKS1A, HPRT1, TMBIM6, SLC39A14, TOX3, ZNF69, MBOAT2, ATP1B3, RNF43, SEPTIN6, CASZ1, ITGA6, TRPM7, ANKRD33B, ADGRL2, COL6A1, CUX1, GPAT3, TANC2, FGGY, ABCA10, PDLIM5, SEMA5A, ATP13A3, MPPED2, PRRC2C, PRKG1, BICC1, ABI3BP, SLC12A7, DLGAP1, ARHGAP10, WDR6, DNAAF4, STRBP, ANKRD6, CALCR, CDC42SE2, ERBB4, SHB, ABAT, SEC14L1, LIMCH1, HMCN1, RHPN2, SPATA13, SIM2, DYNC1H1, SCMH1, ZNF98, GNB1, RHOB, GABARAPL1, EPB41L2, CLIC4, CCDC144A, MIOX, SGIP1, LHX1, MALT1, STK33, RPS6, ACSL4, SIPA1L1, TBC1D8B, TRIM2, WDFY3, SPEF2, DNAJC1, TRPM3, CLSTN2, NAALADL2, TMEM63A, ITM2B, HSD11B2, MSR1, D2HGDH, MDM2, UGT2B7, KLF6, SH3BP4, PTH2R, MT-CO1, SPIRE1, CADM1, BOD1L1, CCNL2, ELF2, USP24, RUNX1, SCN7A, HGD, MTX2, BCL2, SGK1, ERBB3, LRCH1, GLYAT, ACTB, AGPS, EVA1C, CECR2, TENM3, WSB1, TRABD2B, MPC1, PDGFC, WIPF1, CLUH, CGNL1, FBXL17, PALM, ACY1, TRPV4, FRAS1, ALCAM, IQCJ-SCHIP1, SMAD3, TFAP2B, OPTN, PROM1, GLIS3, SPATS2L, TBC1D19, GNG12, SNX30, SPNS2, STX3, PAQR5, PPM1K, AOPEP, WASHC4, SULT1C4, CAPN12, MYO7B, ARHGEF38, LRP6, UBE2H, DCC, PHACTR1, ST6GALNAC3, KALRN, UNC5D, SLC22A15, PHYHIPL, ST7, TNFSF10, CPLANE1, MLXIPL, MT-ND6, PTPRM, KIF26B, LRBA, ANKS1B, PAK4, CCDC14, ZBTB16, AHNAK, ATXN1, NPAS2, CPEB3, DOCK11, ITPKB, SLCO3A1, PTPN4, CAMK2D, PPARG, TMEM52B, CLDN16, DSP, PRKD1, ACTN4, MPP7, MGST1, PRSS23, ZNF704, SLC25A12, NR3C2, TIMP3, POR, BCKDHB, FTL, FOXP2, ACADL, CLCNKB, DHTKD1, HPN, COL4A1, BIN1, MTUS1, NTRK2, PDE1A, BRINP3, ARHGAP29, RNPC3, TAOK3, OSBPL3, STX18, PRUNE2, DUSP1, PARD3, TPM1, SCML1, HYDIN, PLXNB1, ACSS2, LUC7L2, PLG, MYO1B, MB21D2, EVC, SORT1, CREB5, CDH6, CD24, NEO1, MAGI2, MYO5B, PITPNC1, PRICKLE1, GPC5, RNF24, ACACB, GULP1, CYTH3, CDH9, PRKRIP1, BDP1, PHF21B, ROBO2, ZNF804B, CNOT6L, UBR4, DPYS, EPS8L2, ZNF493, ITPR1, ERCC5, NFIB, CYP3A5, SGMS1, TMEM178B, FOXO3, CERS4, DAB1, KIF12, ERRFI1, ABHD17C, TMEM164, NTN4, EML4, MROH7, ST6GAL1, COL4A3, DAB2, OSBPL10, FBXL2, GLRX, PDZRN3, MRPS6, TCAIM, ALPK2, NRP1, KL, SETBP1, CCDC30, SLC38A9, SLC12A1, DPEP1, PLCB1, SCD5, SHTN1, ATP6V0A4, RBPMS, ZNF385D, KCNJ16, P3H2, KCNQ1, ESRRG, PPP2R2B, NR1H4, ALDH1A2, TPST1, CPEB4, GLCE, STARD13, PTPN9, SHMT1, FGF9, MCTP2, MAGED1, PBX3, KLHL13, CTIF, RCAN2, NNT, AK4, ASS1, ROR1, MGMT, RBFOX2, BAIAP2, SRRM2, SLC66A2, SH3RF1, DLGAP4, ITGAV, PLCB4, DISP1, NHS, SLC17A1, ABCA5, RPS6KA6, UBE2E2, ATP8B4, KIFC3, ATP6V0D2, CYFIP2, DOCK3, GOLM2, PXN, MYO10, KSR2, SMIM8, ENOX1, TNS3, NRG3, RGS12, FOS, GOLGA4, HNF4G, ATP2C1, CD2AP, CCDC148, GRAMD2B, ARSB, SDK1, CASR, MSI2, L3MBTL4, PIAS2, PLS3, NRIP1, UGT8, NRG1, MACC1, APBB2, ATP8A1, ARHGAP32, TTC28, UQCRC2, WNK1, PTPRD, EZR, CUBN, SPTBN1, OXNAD1, LARP1B, TENM1, HS6ST2, MAP4K4, SLC2A9, ATP8B1, ATP11C, NFIA, CCSER1, ARL15, FYB2, KLHL3, SKIL, SLC45A4, CCN2, RHEX, PAWR, BRD9, DENND2A, HOXD3, CNNM2, FLNB, HSP90AA1, CMTM4, TNFRSF14, LNX1, OPHN1, KLHL29, CADPS2, SEMA6A, SSBP2, KCTD16, RNF213, MYO15B, EHBP1, NUMB, AP3D1, MAP4K3, CMIP, RNF152, BMERB1, TNIK, ACOT11, PLPP3, SLC9A9, GPC6, DNM1, SLC43A2, MICAL3, QTMAN, TENM2, CABLES1, KIF13B, PGCKA1, THSD4, KITLG, ADCY9, CDK10, TFEB, FRMD4B, CLEC16A, MAN1C1, TRIO, GOLGB1, GP2, PACS2, CKB, STOX2, SLC41A2, BMPR1B, PLXNB2, RAB11FIP3, MTR, DIXDC1, XYLB, SLC5A10, CA10, SKAP1, IPCEF1, LRP2, UTRN, WDFY2, TIAM2, GPX3, PLCL1, PDE10A, MAGI1, SLC28A1, FGD4, CRYAB, AUH, MECOM, CELSR1, RRBP1, CLDN10, APOE, STK38, PLEKHA1, MYO3B, TNFAIP2, EGF, EPB41L4A, FREM1, CCDC198, TBC1D1, EXPH5, ADK, RERE, LBR, TMEM116, TBCD, TMEM117, SLC3A1, FTCD, RGS6, SH3D19, ADAMTS17, TFRC, ATP6V1H, CFAP221, MAN1A1, SIM1, PRRC2B, CCNL1, ARFGEF2, ACMSD, PIP5K1B, JAK1, DCDC1, DYNC2I1, PLCG2, FGFR3, UMOD, RRAS2, GRHL2, GBE1, MAP3K13, TTC14, IVNS1ABP, SMARCA2, GPI, ITGA3, CELF2, ARHGAP18, TFCP2L1, NEDD9, SLC47A2, SNX10, PDE7A, KATNAL2, IL6R, SLC20A2, SAT1, ESPN, DOCK8, SLC22A2, HSP90B1, STXBP4, KTN1, RAPGEF2, C12orf75, TBC1D4, CRTC1, CTDSPL, SLC16A9, SYNE2, COL4A5, PCDH9, WWC1, MSRA, FAM20C, SORL1, COL18A1, TRPM6, SACK1B, EPHA7, MIA2, ADD1, RANBP3L, RNF19A, SLC6A13, ARHGEF3, AUTS2, CTNNAL1, MAL, ATOSA, SPAG9, ABTB2, ARHGAP6, LRP1B, UBE2D2, ZNF544, ARRDC3, FIGN, ATP11A, ZNF10, GPC4, CHRM3, MTSS1, PLEKHA6, AK3, CRYBG3, ZNF83, PLEKHA7, MYLK, CNKSR3, INPP4B, PLEC, ALDH1A1, TAF1D, PTPRO, SLC2A4RG, COL4A2, TMPRSS2, TFPI, SGK2, VPS37B, ATP6V0A1, DEFB1, KNG1, COBL, COBLL1, ANKRD36, ACSM2B, SLC47A1, TMCC1, DNM3, BCL9, DGKH, GCNT2, SAMD4A, SCNN1A, LRRFIP2, LMO7, ME3, UGCG, SLC60A1, ATP1A1, UST, SPPL2A, AGBL4, GATM, MAP3K3, ESRRB, IL15, KANSL1L, F11, TM7SF3, HSPD1, ARHGAP24, PDZK1IP1, SRSF11, ASTN2, CFI, ABCC3, NLGN1, EPS8, ADGRG6, PICALM, DIP2B, GSTO2, ITGA2, CHL1, SLC44A3, EPAS1, NSMF, PACRG, LRRK2, LLGL2, AGMO, EHHADH, SEPTIN11, MAP3K1, ACTG1, CLCNKA, MERTK, MYO5A, RPL13, XKR6, PPP1R9A, NEDD4, SEMA6D, CSGALNACT1, RBFOX1, SLC16A4, TBL1XR1, MUC1, NPR3, CDR2, ELOVL5, FGF13, CTSH, PDZK1, LINGO2, HOXB3, EBNA1BP2, CDKL1, SAMD12, KCTD1, ZFP36, ABTB3, SRGAP3, ANKIB1, ABCC6, CACNA1D, MAST2, ACSM3, PRKAG2, CLMN, SDC2, NEK11, MTMR2, NPIPB5, ERMP1, SULT1C2, FGD6, MTMR10, SLC38A11, EGFR, FMNL2, SLC60A2, TNRC6C, TPD52, TRAF3, ATP6V1A, MAF, MST1, ACADVL, NOS1AP, AKAP12, GNG7, KIAA0825, CCDC171, EFNA5, SLC13A1, RPL41, TMEM72, RGL3, MARK1, MT-ND5, ZNF518A, RALGPS1, ARHGEF18, WNK4, ACSM2A, VAV3, TLL1, AKAP13, MEF2C, DCDC2, SLC26A7, FAT1, ARHGAP42, GRB14, MAPK4, GALM, SBF2, HIBADH, BHMT2, SLC27A2, PPM1L, PTPRK, B3GLCT, GIPC2, EEF1A1, CRIM1, GLCCI1, HNF4A, MCU, PLPPR1, ACP3, RUFY3, CHCHD3, ZNF385B, PPP1R13B, THOC2, UMAD1, HIVEP1, LPIN2, B2M, THRB, RHOBTB3, RNF10, RBM25, ZDHHC14, KCNJ15, ATP6V1C1, NPLOC4, SUSD4, FMN1, PRDM16, ZEB2, ARID1B, ZNF608, CCNH, INSR, LUC7L3, SORCS1, PRPF38B, ZFP36L1, LMTK2, PLPP1, FNDC3A, CFAP70, NBEA, DNAH5, INTS6, NCKAP5, RAI14, UBC, DTNB, DLG2, FANCC, NEDD4L, CNTN4, DOK6, PRKCQ, PCCA, FAM171A1, CBLB, SLC22A5, PDZD8, SORBS2, NFYC, PTPRJ, EPM2A, TPK1, KCNIP4, AHCYL1, SKI, SFMBT2, MALRD1, FOXN3, STK39, CMC1, BACE2, WASHC1, KAZN, SLC22A23, FAM184A, BEND7, LRMDA, CDK6, DNAJC11, PLXNA2, SLC8A1, TNFRSF21, SCN2A, CAPN2, VPS13A, TRMT9B, TNFRSF10B, RETREG1, PPFIA2, UPF3B, SGPP2, DACH1, SLC12A3, EIF5B, MGLL, RASAL2, UACA, PPFIBP1, FOXP1, PAM, NCOA1, NAV2, MYO5C, AMY2B, DEPTOR, SUGCT, ACTR3C, NELL1, ZNF462, CALM1, UBE2E3, JUND, NECTIN3, TTLL7, TSC22D2, CDH2, SPEN, UGT2A3, SLC1A1, ITGB8, NUDT4, SLC5A3, TJP2, CDHR3, PSME4, BAZ1B, LYST, WDR13, CACNB2, CSPP1, EEF1D, COL23A1, MAP2K6, TPST2, AP3B1, BNC2, CLCN5, SRSF10, TINAG, ZBTB46, ASAP2, BICD1, ICA1, PAPLN, SOD2, FNBP1, HIP1, FARP1, MSN, ZC3H12C, TMEM213, PAX8, LPP, CLASP1, PDE8B, NOX4, GDA, VCAM1, SLC36A2, KHDRBS2, PTAR1, RERG, ABCC5, ARHGAP8, GALNT14, GPATCH2L, DTNA, CHDH, GLS, TOM1L2, FAM135B, RP1, SIK3, MET, PARP4, RNF150, MCF2L, PIK3C2G, BMP2K, GGNBP2, ABCC4, ROCK2, EEF2, SGSM1, PIK3CB, ENAH, RNF212B, CALD1, TOX, B4GALT5, JARID2, GAK, SLC25A33, USP53, PAX2, ST3GAL6, CTTNBP2, WLS, PTGER3, PKP4, AMN, SFMBT1, RAP1GAP, TGFBR2, SRGAP1, XPA, LAMA1, TUBGCP2, VMP1, LRRIQ1, NOS1, LPGAT1, ANKRD28, NCOA7, COL27A1, GADD45A, KCNJ1, GOT1, NRK, MTURN, RBMS3, USP31, HSP90AB1
